Paper: PMC11492585
Source: Rummagene, which extracts columns of genes from supplementary tables. Genes are given as human symbols even where the study used another organism, and not in the table's order.

Column: main.nxml-Table_1-Gene_name
Genes (10): ACTB, CH25H, IFIT1, IFITM1, IFNAR1, IFNAR2, ISG15, MX1, RPS13, TRIM5
